Paper: PMC11139664
Gene lists read by software from the paper's tables and supplementary files (Rummagene). Names were converted to human gene symbols, whatever the organism studied; row order is not kept.

Column: BSR-2023-1938_supp.pdf-0-Сlinical_class
Genes (5): C2 C3 C4A C5 C6
